Paper: PMC3879068
Source: Rummagene, which extracts columns of genes from supplementary tables. Genes are given as human symbols even where the study used another organism, and not in the table's order.

Column: 1471-2164-14-843-S6.xlsx-IPA_L145vsH146-Gene_name
Caption: than 20 reads mapped in one of the extreme groups. Finally, a total of 13,08**6**  Additional file 6: Table S5Differential-expressed genes between H and L groups with a fold difference ≥ 1.2 and a p-value ≤ 0.01  Click here for file
Genes (338): ACADL, TRIO, SLCO1A2, OSR2, DIABLO, SLC36A2, RDH16, SMARCC2, KERA, LRRC66, ALDH4A1, PA2G4, EPS8, ACSS2, SNCG, DHRS7, MAP6, ATP5MC2, ME1, TCN1, PSPH, CTNNAL1, REV3L, DES, LAMC3, FAM180B, ZBP1, GBE1, SH3BGRL, SLC25A34, SLC26A11, PSMB8, HIF1AN, CTHRC1, SPG21, ROBO1, MOGAT2, IFITM2, GM2A, FMOD, CAPN6, PAQR6, FOLR1, OAS2, PLP1, ADHFE1, CTCFL, MT1A, IQGAP3, OTOR, PSME4, ELN, FERMT1, CXCL1, MRPS16, DGKB, TRIP10, RHBDL3, AP3M2, S100A4, MFRP, DDX3Y, SLPI, CHST13, CLK1, MYL6, FGG, C1QTNF3, VCP, BCHE, HOGA1, EPHX1, NRSN1, FCN2, H1-3, FGB, CCL21, COXFA4L2, LVRN, FBXW4, SCD, TNFRSF11B, PGGHG, GC, IER3, C19orf53, USP43, ITGAD, DNAJB1, TTC39A, TUBB, ZNF106, PPIF, BMPER, FGA, BRINP2, ACACA, APOB, ITPR2, AIFM3, TCP11L2, SIPA1L2, LYZ, TMEM176A, CA5B, ATP6V1B2, GABARAP, RDH5, PLEKHB1, RET, CES1, BANF1, GRIA2, COLGALT2, THEM5, HMGXB3, ATP5MF, KEAP1, PIK3C2G, MED23, CTSF, THBS4, COL8A2, UBE2QL1, COL15A1, SH2D6, CAPZA2, CYP4B1, ZSWIM2, MPC2, PODNL1, KIT, UNC119, SLC38A2, PDE2A, IVD, RCN3, AHSA1, PON3, PECR, CRABP1, MPZ, OAS1, PHGDH, PCYOX1, PRKG2, ANKRD35, APRT, PEAR1, CLIC5, TMEM25, ATP6V0A4, GDF11, ELOVL6, PTPRU, AQP4, NTM, DUS3L, KLF3, TMEM18, S100A12, FHL3, RXFP2, PIGV, CDO1, BBS1, CA3, PRIM2, ACBD4, TMCC3, IGFBP6, APOH, CTDNEP1, SHISA2, DRP2, G6PD, ALDH1A1, APAF1, CD4, MMRN2, LOXL3, MIA2, COL13A1, ITIH1, RBP7, AHSG, ADIRF, DDO, COL5A1, UNC13D, ACAN, ADH1A, THRSP, MFNG, RASAL1, KALRN, SLC25A1, CD1E, SEMA3B, FFAR4, CMPK2, S100A8, RNF220, PMVK, GNB2, RSAD2, ALB, CLCA2, SHMT2, AK4, KHDRBS1, GPAA1, MSH3, USP9Y, ISLR, P4HA1, CD164L2, BNIP2, ACADSB, ACVR1C, APOC3, LENG8, PRG4, CHAC1, LSS, GNAT1, PON1, HVCN1, HSD17B12, CHAD, CDHR4, SMOC1, SLC66A2, STEAP4, NIPSNAP1, COMP, GTPBP2, CYP2E1, SMDT1, CYC1, VAV3, WNT11, G0S2, ESPN, PXDN, PAK1, BCL10, NAA38, CNN1, CENPF, VWCE, AKR1C8, PHF10, CYP2A6, RGS4, SLC2A12, ADIG, SGSH, HP, TNR, ESRRG, COL11A1, CRABP2, ACTG2, RBP1, ETS1, CLEC2D, PDE4A, ZNF251, DTX1, PDE6C, REXO1, ANGPTL5, CPXM2, ECHDC1, ACE2, FMO3, KDR, AFAP1L1, TNMD, DPYSL5, FASN, RASGRP3, ARMC10, DAPK1, PHACTR2, CILP2, ECRG4, UGT8, F5, DHCR24, GALNTL5, SGCB, AZGP1, NFATC2, REC8, KIAA0408, B3GAT1, LIMCH1, MT2A, COMT, PIN1, SLC6A6, NTMT2, PGLYRP2, ALDOC, ADGRL4, COL11A2, KLHL31, ACLY, FKBP14, CD300LG, PON2, CCT6A, AACS, TUBB2B, MMUT, ANKRD34B, SEMA4C, CIDEC, TTYH2, TGFBR2, NEFL, PREX2, MEPCE, C8A, IGFN1, P2RX6, ATXN10, ANXA4, FAM180A, DUOX1, B3GNT4, WDR37, ASPNAT, SNCA, NNAT, TNC

Column: 1471-2164-14-843.nxml--Gene_name
Caption: groups. The data were filtered, discarding those genes with a mean of less than **2**  Differentially expressed genes associated with intramuscular FA composition in a genome-wide association study in the same population[34]SLC2A12IVDAPOBCRABP2THEM5RBP1AACSACADL
Genes (8): ACADL, RBP1, IVD, THEM5, AACS, CRABP2, SLC2A12, APOB
